Paper: PMC9533486
Gene lists read by software from the paper's tables and supplementary files (Rummagene). Names were converted to human gene symbols, whatever the organism studied; row order is not kept.

Column: 12943_2022_1659_MOESM6_ESM.xlsx-Sheet2-Unnamed_2
Caption: (Co-IP) was performed using β-TrCP anibody, followed by the mass spectrometry. A total of 2**6**  Additional file 6: Supplemental Table 6. The potential β-TrCP-interacting proteins in CNE2 cells identified by LC-MS/MS spectrometry after pull-down with β-TrCP antibody
Genes (256): ACIN1, ACTA1, ACTB, AGO2, AKAP8, ALB, ALYREF, ANXA2, AP3B1, ARL6IP4, ATP5F1A, ATP5F1B, ATP5PO, ATXN2L, BAG2, BCLAF1, BRD2, BTRC, C1QBP, CALU, CAPRIN1, CCT3, CCT8, CEP170, CEP97, CPSF7, CWC22, DCD, DDX1, DDX17, DDX21, DDX3X, DDX5, DEFA1, DHX15, DHX9, DIRAS2, DKC1, DSG1, DSP, EEF1A1, EEF1G, EIF2S2, EIF2S3, EIF4A1, EIF4A3, EIF4G1, ELAVL1, EMD, ENO1, ERH, EWSR1, FAM120A, FAM168A, FARSA, FBL, FLG2, FMR1, FTSJ3, FUS, FXR1, G3BP1, G3BP2, H2AC20, H2BC21, H4C1, HBE1, HDGFL2, HNRNPA0, HNRNPA1, HNRNPA2B1, HNRNPA3, HNRNPAB, HNRNPC, HNRNPD, HNRNPDL, HNRNPF, HNRNPH1, HNRNPH3, HNRNPK, HNRNPL, HNRNPM, HNRNPR, HNRNPU, HNRNPUL1, HNRNPUL2, HRNR, HSDL2, HSP90AB1, HSPA1A, HSPA5, HSPA8, HSPA9, HSPD1, IGF2BP1, IGF2BP2, IGF2BP3, ILF2, ILF3, IMPDH2, KHDRBS1, KPRP, LARP1, LDHB, LSM12, LSM4, LYZ, MATR3, MISP, MKI67, MOV10, MYBBP1A, MYC, MYL12B, NAA16, NIT2, NOLC1, NONO, NOP56, NPM1, NUCLEOLIN, NUDT21, NUFIP2, NUP153, PABPC1, PABPC4, PARP1, PAWR, PCMT1, PDCD2L, PGAM5, PHLDB2, PKP2, PNN, POLDIP3, POLR2A, POLR2B, POLR2C, PPP1CA, PRDX1, PRRC2B, PTBP1, RACK1, RAN, RBFOX2, RBM14, RBM39, RBMS1, RBMX, RCN2, RNPS1, RPL10, RPL11, RPL13, RPL13A, RPL14, RPL15, RPL17, RPL19, RPL21, RPL23, RPL23A, RPL24, RPL26, RPL27A, RPL3, RPL31, RPL35A, RPL37A, RPL38, RPL4, RPL6, RPL7, RPL7A, RPL8, RPLP0, RPLP1, RPLP2, RPRD1B, RPRD2, RPS11, RPS13, RPS15A, RPS16, RPS17, RPS18, RPS2, RPS20, RPS23, RPS24, RPS25, RPS26, RPS3, RPS3A, RPS4X, RPS5, RPS6, RPS7, RPS8, RPS9, RTCB, RTRAF, S100A6, S100A8, SAFB, SAP18, SEC16A, SERBP1, SF3B3, SFPQ, SKP1, SLC25A5, SLC39A7, SLC3A2, SRSF1, SRSF10, SRSF3, SRSF7, SRSF8, SYNCRIP, TBC1D10C, TCOF1, THRAP3, TPR, TRA2A, TRA2B, TRAP1, TRIM21, TRIM29, TRIM32, TSLIG3A, TUBA1A, TUBA1B, TUBB, TUBB4A, TUBB4B, TXN, UBAP2, UBAP2L, UBTF, UPF1, USP10, VIM, WTAP, XPNPEP3, XRCC5, XRCC6, YBX1, YBX3, YTHDF1, YTHDF2, YWHAQ, YWHAZ, ZFR, ZNF609, ZRANB2

Column: 12943_2022_1659_MOESM7_ESM.xlsx-Sheet1-Unnamed_1
Caption: by mass spectrometry. A total of 231 significantly differentially expressed proteins were identified (Table S**7**)  Additional file 7: Supplemental Table 7. Proteomic analysis of circPVT1-regulated proteins in CNE2 cells after transfected with the circPVT1overexpression or empty vectors, followed by LC-MS/MS spectrometry
Genes (228): ACTN4, ACTR2, AHCY, AHNAK, AIFM1, AKR7A2, ALDOA, ANXA5, ARHGAP1, ARPC5, ATP5F1A, B2M, CACYBP, CALR, CAPZA1, CAV1, CCT3, CCT6A, CCT7, CCT8, CDC37, CFL1, CLIC1, CLTC, CNN2, COPE, CSE1L, DDX17, DEK, DHX9, DNAJA1, DSP, DSTN, DUT, DYNLRB2, EEF1A1, EEF1B2, EEF1G, EEF2, EFTUD2, EIF3A, EIF3C, EIF3F, EIF3I, EIF4A1, ENO1, ERP29, ESD, EZR, FSCN1, FUBP1, G3BP1, GANAB, GDI2, GLO1, GLUD1, GMPS, GOT1, GOT2, GSTK1, GSTO1, GSTP1, H1-2, H2AC12, H2AC4, H2AZ1, H2BC12, H4C1, HDGF, HINT1, HLA-A, HMGB2, HNRNPA2B1, HNRNPA3, HNRNPAB, HNRNPDL, HNRNPF, HNRNPH1, HNRNPH3, HNRNPK, HSPA1B, HSPA4, HSPA8, HSPA9, HSPE1, HSPH1, IDH1, ILF3, IPO5, IPO7, ISG15, KHDRBS1, KHSRP, KRT14, KRT17, KRT5, KRT6A, KRT7, KRT8, LASP1, LDHA, LMNA, LMNB1, LMNB2, LUC7L2, MAT2A, MATR3, MCM7, MIF, MRPL12, MSN, MTHFD1, MYH9, MYL12A, NAP1L4, NARS1, NME1-NME2, NONO, NSUN2, NUCLEOLIN, NUDC, PABPC1, PCNA, PDCD6IP, PDIA3, PDIA6, PDLIM1, PEBP1, PFN2, PGK1, PLS3, PNP, PPA1, PPIA, PPIB, PPP2CB, PPP2R1A, PRDX3, PRDX6, PRKCSH, PSMA3, PSMA5, PSMB1, PSMB5, PSMC1, PSMD2, PSME2, RAN, RBM3, RCC1, RCC2, RPL11, RPL12, RPL13, RPL18, RPL19, RPL24, RPL27A, RPL29, RPL34, RPL4, RPL5, RPL6, RPL7, RPL9, RPS11, RPS12, RPS17, RPS18, RPS2, RPS24, RPS26, RPS27, RPS4X, RPS5, RPS6, RPS7, RPS8, RUVBL1, RUVBL2, S100A10, S100A11, SDHA, SERBP1, SERPINH1, SF3B2, SFPQ, SHMT2, SLC3A2, SNRPD1, SNU13, SNX12, SPTAN1, SQSTM1, SRRM2, SRSF1, SRSF10, SRSF3, SRSF7, STIP1, STMN1, STOML2, STRAP, SUMO4, TAGLN2, TBCA, TCP1, TKT, TLN1, TMSB10, TPD52L2, TPT1, TRAP1, TUBA4A, TUBB, TUBB4A, TUBB4B, TUBB6, TXN, UBE2H, UQCRC2, VCL, VDAC2, VIM, VPS35, WARS1, XRCC6, YWHAB

Column: 12943_2022_1659_MOESM5_ESM.xlsx-Sheet2-Unnamed_1
Caption: its binding proteins. The circPVT1 binding proteins were identified by LC–MS/MS (Fig. 3A, Table S**5**)  Additional file 5: Supplemental Table 5. The potential circPVT1-interacting proteins in CNE2 cells identified by LC-MS/MS spectrometry after pull-down with the biontin-labeled circPVT1 probe
Genes (343): ABCE1, ABCF2, AIMP1, AIMP2, ALYREF, ANKHD1, APOBEC3D, ARHGEF2, ASCC2, ATAD3B, ATP1A1, ATP5F1C, ATXN2L, BAG2, BANF1, BRIX1, BTF3, BTF3L4, BTRC, BYSL, CAD, CAPRIN1, CAPZA2, CCDC124, CCDC86, CCNK, CCT2, CD2BP2, CDC5L, CEP170, CFL1, CHERP, CHLSN, CHSY3, CHTOP, CLASP2, CLTC, CNOT1, CNOT2, CNOT7, CORO1C, CPNE5, CPSF6, CPSF7, DARS1, DDX17, DDX21, DDX23, DDX24, DDX27, DDX31, DDX3X, DDX46, DDX5, DDX54, DECR1, DHX15, DHX30, DHX36, DHX57, DIDO1, DIMT1, DKC1, DNAH11, DNAJA2, DNAJC9, EBNA1BP2, EEF1A1, EEF1E1, EFTUD2, EIF3A, EIF3B, EIF3CL, EIF3D, EIF3E, EIF3F, EIF3G, EIF3H, EIF3I, EIF3L, EIF3M, EIF4A2, EIF4G1, EIF5B, EIF6, EMD, EPRS1, ERH, ETF1, EWSR1, EXOSC10, EXOSC4, EXOSC6, EXOSC9, FAM120A, FASN, FAU, FBLL1, FBXO3, FIP1L1, FLII, FMR1, FTSJ3, FUBP3, FUS, FXR2, G3BP1, G3BP2, GAPDH, GAR1, GIGYF2, GLUD1, GNL2, GNL3, GNL3L, GPRC5A, GRWD1, GSN, GTPBP10, GTPBP4, H1-10, H1-3, H2AC4, H2BC12, H3C1, HLTF, HMGA1, HNRNPA0, HNRNPAB, HNRNPC, HNRNPD, HNRNPF, HNRNPH1, HNRNPK, HNRNPL, HNRNPM, HNRNPR, HNRNPUL1, HNRNPUL2, HSP90AB1, HSPA1A, HSPA5, HSPA9, HSPB1, IARS1, IFRD1, IFRD2, IGF2BP1, IGF2BP2, IGF2BP3, ILF2, ILF3, IMPDH1, IMPDH2, IPO7, KARS1, KHDRBS1, KIFC1, KPNA2, KPNB1, KRT7, LACTB, LARP4, LARP7, LARS1, LGALS1, LGALS3BP, LMNA, LRRC59, LSG1, LSM4, LTV1, LUC7L, LUC7L2, LUC7L3, LYAR, MAP7D1, MARS1, MATR3, MBD2, MEPCE, MMP3, MOV10, MRTO4, MTDH, MYBBP1A, MYO1B, MYO1C, NAP1L1, NAP1L4, NAT10, NFX1, NHSL3, NMD3, NOB1, NOL12, NOLC1, NOP16, NOP2, NOP9, NPM1, NSUN2, NUDT21, NUFIP2, NUMA1, NUSAP1, OASL, PA2G4, PABPC1, PABPC4, PAK1IP1, PARP1, PCBP1, PCBP2, PDCD6IP, PES1, PFKP, PGAM5, PHLDB2, PKP2, PLEC, POP1, PPIA, PPOX, PRMT5, PRPF19, PRPF3, PRPF38B, PRPF6, PRPF8, PRRC2A, PRRC2C, PSMD2, PTBP1, PTPRF, PUF60, PURA, PURB, QARS1, RARS1, RBM14, RBM28, RBM39, RBMX, RFC1, RIOK1, RPA1, RPL10, RPL18A, RPL21, RPL22L1, RPL26L1, RPL36A, RPL36AL, RPL37, RPL38, RPL7L1, RPL9, RPS15, RPS27A, RPS29, RRBP1, RRP12, RRP15, RRS1, RSL1D1, SAP30BP, SCAF11, SCAF4, SDAD1, SDCBP, SEC61B, SF3A2, SF3B1, SF3B2, SF3B3, SKIC2, SKIC3, SKIC8, SLC25A3, SLC25A5, SND1, SNRNP200, SNRNP70, SNRPA, SNRPA1, SNRPB, SNRPB2, SNRPC, SNRPD1, SNRPD3, SNRPF, SPATS2, SPATS2L, SQSTM1, SRP14, SRP54, SRP68, SRPK1, SRPK2, SRSF1, SRSF2, SRSF3, SRSF5, SRSF6, SRSF7, SSB, SSBP1, SSRP1, STAU1, SUB1, SUPT16H, SURF6, SYNCRIP, TBL2, TJP1, TJP2, TMEM33, TMOD3, TMPO, TOP1, TOP2A, TOP3A, TPM4, TRIP12, TSR1, TUBB4A, TUBB6, TUFM, U2AF2, UBA52, UBAP2L, USP10, VIM, VTN, XRN1, XRN2, YBX3, YTHDC2, YWHAZ, ZC3HAV1, ZFR, ZNF622
